Source: Rummagene, which extracts columns of genes from supplementary tables. Genes are given as human symbols even where the study used another organism, and not in the table's order.

Genes (11): BRIP1, LZTR1, BRCA2, ATM, RAD51C, DICER1, BLM, GPC3, RAD51D, RAD50, XRCC2
Column: 13073_2020_Article_819.nxml--Unnamed_1

Genes (22): LZTR1, GPC3, MSH6, BRCA1, SDHA, MSH2, ATM, BRIP1, RAD50, SUFU, XRCC2, CDKN2A, DICER1, RAD51C, MAX, BRCA2, CDKN1B, TP53, AXIN2, NF1, BLM, RAD51D
Column: 13073_2020_819_MOESM1_ESM.docx-1-
Caption: Inheritance in Man (OMIM) [30] to clarify cancer associations and Clinical Genome Resource (ClinGen) [3**1**]  Additional file 1: Table S1. Cancer gene panel. Fig. S1. Variant curation and classification flowchart. Fig. S2. Cancer prevalence amongst the 73 increased FH risk participants. Table S2. Overview of LP/P variants found in the FH not available and FH available groups. Table S3. LP/P variants found in the FH not available group. Table S4. Clinically actionable variants and associated family history in the increased FH risk cohort. Table S5. Variants of unknown significance and associated family history in the increased FH cohort

Paper: PMC7791763
